Gene lists read by software from the paper's tables and supplementary files (Rummagene). Names were converted to human gene symbols, whatever the organism studied; row order is not kept.

Genes (1294): A2ML1, A4GALT, AADAC, ABAT, ABCB11, ABCD2, ABHD17B, ABLIM1, ABLIM2, ABTB3, ACE2, ACKR2, ACKR3, ACKR4, ACP3, ACSL1, ACSL5, ACTBL2, ADAMTS14, ADAMTSL3, ADAP2, ADAR, ADGRE2, ADGRL2, ADH7, ADM, ADPRS, ADRB2, ADSS1, AIM2, AKAP3, AKR1B10, AKR1B15, AKR1C2, ALDH1A1, ALDH3B2, ALOX12B, ALOX15B, AMTN, ANKFY1, ANKIB1, ANKRD22, ANKRD29, ANKRD31, ANKRD34A, ANKRD35, ANO5, ANXA1, ANXA10, ANXA9, AP5B1, APCDD1, APOBEC3A, APOBEC3D, APOBEC3F, APOBEC3G, APOD, APOE, APOL1, APOL2, APOL3, APOL4, APOL6, AQP10, AQP3, AQP5, ARAP2, ARF6, ARHGAP20, ARHGAP27, ARHGAP30, ARHGAP32, ARHGEF10L, ARHGEF37, ARID5B, ARL14, ARL4A, ARL4D, ARL5B, ARLN, ARRDC3, ART3, ASAP3, ASCL2, ASPG, ASPRV1, ASS1, ATF3, ATG9B, ATP10A, ATP10B, ATP12A, ATP13A4, ATP13A5, ATP6V0D2, ATP6V1G1, AVPI1, AZI2, B2M, B3GALT5, B3GNT5, B3GNT7, B4GALNT3, B4GALNT4, BAALC, BACH1, BAG1, BARX2, BATF2, BBC3, BBOX1, BCAS1, BCL2L13, BCL2L14, BCL6, BHLHE40, BICDL2, BLNK, BLZF1, BMP2, BMP6, BMX, BNC1, BNIPL, BPGM, BPIFC, BRINP2, BRSK2, BSPRY, BST2, BTBD16, BTC, BTG1, BTG2, BTN3A1, BTN3A2, BTN3A3, C12orf56, C17orf67, C1R, C1S, C1orf210, C1orf74, C22orf23, C2CD4A, C2orf66, C3AR1, C4orf33, C4orf36, C5AR2, C5orf46, C6orf132, C6orf62, C9, CA2, CAB39, CAB39L, CACNG8, CADM4, CADPS2, CALB1, CALCOCO2, CALHM5, CALML5, CAMK1D, CAMK2D, CAMP, CAPN14, CAPN3, CAPN5, CAPNS2, CARD16, CARD6, CASP1, CASP10, CASP4, CASP5, CASP7, CASQ2, CAST, CBR3, CBX4, CCDC181, CCDC71L, CCL22, CCNA1, CCSER1, CD177, CD180, CD24, CD36, CD3E, CD55, CD68, CD86, CDC42EP4, CDH16, CDK5R1, CDKL5, CDKN1A, CDKN1C, CDKN2B, CEACAM1, CEACAM5, CEACAM6, CEACAM7, CEBPA, CEBPD, CERS3, CES2, CFB, CFLAR, CFTR, CGNL1, CHI3L1, CHL1, CHMP1B, CHMP5, CHODL, CHP2, CHRM3, CHRNA9, CHSY3, CIB2, CILP, CIMAP1B, CLCA1, CLCA2, CLCA4, CLCF1, CLDN1, CLDN16, CLDN17, CLDN23, CLDN4, CLDN7, CLEC7A, CLGN, CLIC2, CLIP1, CLTRN, CMKLR2, CMPK2, CMTR1, CNFN, CNGA1, CNKSR3, CNOT12, CNP, COBL, COL14A1, COL21A1, COL25A1, COL3A1, COL5A3, COLEC10, COXFA4L3, CPA6, CPE, CPEB2, CPEB3, CPEB4, CRABP2, CRACDL, CRCT1, CREBRF, CREG2, CRISP3, CRNN, CRTAM, CRYAB, CRYBG2, CSNK1E, CSRNP1, CSTA, CSTB, CTNNA3, CTNNBIP1, CTSC, CTSD, CTSO, CTSS, CWH43, CX3CL1, CXCL10, CXCL11, CXCL13, CXCL14, CXCL16, CXCL17, CXCL9, CXCR1, CXCR2, CYB5R2, CYLD, CYP24A1, CYP2C18, CYP2C19, CYP2C8, CYP2C9, CYP2J2, CYP4B1, CYP4F12, CYP4F3, CYSRT1, DAB2IP, DACT1, DAPL1, DAPP1, DBNDD1, DCAF10, DDX60, DDX60L, DEFB1, DEGS2, DENND1B, DENND1C, DENND2C, DHRS9, DHX58, DIP2B, DLG3, DLX2, DLX3, DLX5, DMKN, DNAJB1, DNAJB4, DNAJB5, DNASE1L3, DPP4, DPYD, DSC1, DSC2, DSG1, DSG3, DSG4, DSP, DTHD1, DTX3L, DUOX2, DUOXA1, DUOXA2, DUSP1, DUSP16, DUSP5, DUSP8, DYNLT3, EDARADD, EDN1, EFNA3, EGF, EGLN3, EGR1, EGR2, EGR3, EIF2AK2, ELF1, ELF3, ELF5, ENDOD1, ENDOU, ENKUR, EPAS1, EPB41L3, EPB41L4B, EPGN, EPHA4, EPHA7, EPHB3, EPHB6, EPHX3, EPS8L1, EPSTI1, ERAP2, ERBB3, ERG, ERP27, ERRFI1, ETS2, ETV3, ETV7, EVPL, FA2H, FABP5, FAM135A, FAM25A, FAM3D, FAM43A, FAM81B, FAP, FBLN2, FBXO32, FBXO39, FBXO6, FER1L6, FETUB, FGD2, FGD3, FGF11, FGF13, FGFR3, FHDC1, FIBIN, FLG, FLG2, FLRT3, FNDC11, FOLR1, FOS, FOSB, FOSL2, FOXN1, FOXN2, FOXO1, FOXO4, FOXQ1, FREM1, FRMD8, FRMPD4, FRS2, FRY, FSIP2, FUT2, FUT3, FUT6, FXYD3, FYB1, FYCO1, FYTTD1, GAA, GAB2, GABARAPL1, GADD45A, GADD45B, GALM, GALNT13, GAREM1, GAS1, GAS7, GBP1, GBP2, GBP3, GBP4, GBP5, GBP6, GCA, GCNT3, GCNT4, GCOM1, GDPD3, GDPGP1, GGT6, GIMAP2, GJB6, GJD3, GLTP, GMPR, GNB4, GOLGA7B, GPC3, GPNMB, GPR143, GPR15LG, GPR78, GPRC5A, GPRIN1, GPT2, GRAMD1C, GRB7, GRHL1, GRHL3, GRIK2, GRIP2, GSAP, GSDMA, GSDMC, GSN, GTF2B, GTF2IRD2, GTPBP1, GUCY1A1, GUCY1B1, H2BC21, H3-3B, HAS3, HCAR2, HCAR3, HDX, HELZ2, HERC5, HERC6, HES1, HES2, HES4, HES5, HFE, HFM1, HLA-A, HLA-B, HLA-C, HLA-DRA, HLA-E, HLA-F, HLA-G, HNF4G, HOMER1, HOPX, HPGD, HR, HSD11B2, HSD3B7, HSH2D, HSPB1, HSPB8, HYAL1, ID1, ID2, ID3, ID4, IDH2, IDO1, IER2, IER5, IER5L, IFI16, IFI27, IFI30, IFI35, IFI44, IFI44L, IFI6, IFIH1, IFIT1, IFIT1B, IFIT2, IFIT3, IFIT5, IFITM1, IFITM10, IFITM2, IFITM3, IGFBP3, IGFBP5, IGFL2, IGSF11, IKZF2, IL15, IL15RA, IL16, IL1R1, IL1RN, IL20, IL20RA, IL20RB, IL22RA1, IL23R, IL33, IL33R, IL36G, IL36RN, IL38, IL6, ILDR1, IPCEF1, IPMK, IQANK1, IRAG1, IRF1, IRF2, IRF5, IRF6, IRF7, IRF9, IRX3, IRX5, ISG15, ISG20, ITGB7, ITIH4, ITPKC, IVL, JADE2, JAK1, JAK2, JUN, JUNB, JUP, KALRN, KANK4, KAT2B, KBTBD7, KBTBD8, KCND3, KCNT2, KCP, KCTD11, KDM7A, KIAA0513, KLF10, KLF11, KLF2, KLF3, KLF4, KLF5, KLF6, KLF9, KLHL31, KLK10, KLK11, KLK12, KLK13, KLK6, KLK7, KLK8, KLRG2, KPNA7, KRT1, KRT10, KRT13, KRT14, KRT16, KRT17, KRT23, KRT24, KRT4, KRT6A, KRT6B, KRT6C, KRT75, KRT78, KRT9, KRTDAP, KSR1, L3MBTL4, LAMA1, LAMP3, LAP3, LBH, LCE3E, LCN2, LDHC, LGALS3, LGALS3BP, LGALS7B, LGALS9, LGALSL, LGI3, LIPH, LIPK, LIPN, LMO2, LMO7, LMOD2, LNX1, LPAR6, LRAT, LRATD1, LRATD2, LRCH2, LRP2, LRRC4, LRRC4C, LSAMP, LURAP1L, LY6D, LY6E, LY6G6C, LYNX1, LYPD3, LYPD5, LYPD6B, LYSMD2, MAB21L3, MAB21L4, MAF, MAFB, MAFF, MAL, MAL2, MALL, MAML3, MAN1A1, MAOB, MAP2, MAP3K8, MAPK13, MAPK4, MAPK6, MAPK8IP2, MARCKSL1, MASTL, MB21D2, MCUB, MDFIC, MDGA1, METRNL, MIA2, MICALL1, MINDY1, MLIP, MLKL, MMAA, MMP1, MMP10, MMP12, MMP13, MMP28, MMP3, MMP7, MN1, MNT, MOB3C, MOV10, MPP7, MSMB, MTSS1, MUC1, MUC15, MUC16, MUC20, MUC21, MUCL1, MX1, MX2, MXD1, MXD3, MXI1, MYC, MYCBP2, MYCL, MYD88, MYH14, MYL9, MYO5B, MYOM3, MYRFL, MYZAP, N4BP1, NAGK, NAPA, NCALD, NCAPH2, NCCRP1, NCF2, NCK1, NCOA7, NDRG2, NEBL, NECTIN4, NEK5, NEK7, NEURL1B, NFASC, NFIL3, NFKBIA, NGEF, NID1, NIPAL4, NKAPL, NKD1, NLRC5, NMI, NOCT, NOD2, NOTCH3, NPAS2, NPAS3, NPNT, NPR3, NR1D1, NR4A1, NR4A2, NR4A3, NRARP, NRBF2, NRIP1, NSG1, NT5C2, NT5C3A, NUAK2, NUB1, NUPR1, NWD2, OAS1, OAS2, OAS3, OASL, OCLN, OGFR, OLAH, OLFML2A, OPTN, OR52N4, OSR1, OVOL1, PABIR3, PADI1, PADI2, PALMD, PAMR1, PAPPA, PAPPA2, PAQR5, PARP10, PARP12, PARP14, PARP8, PARP9, PATL1, PATL2, PCDH1, PCDH17, PCDHB10, PCDHB11, PCDHB13, PCDHB14, PCDHB15, PCDHB16, PCDHB4, PCDHB6, PCDHB8, PCDHB9, PCDHGA10, PCGF5, PCP4L1, PDCD1LG2, PDE4D, PDE7B, PDZD2, PDZRN3, PELI1, PERM1, PERP, PGCKA1, PGGHG, PGLYRP3, PGLYRP4, PHACTR4, PHF11, PHLDB3, PHYHIP, PI3, PIGA, PIK3AP1, PIK3C2B, PIM1, PIM3, PIP5K1B, PITPNM3, PITX1, PKIB, PKP1, PKP3, PLA2G3, PLA2G4D, PLA2G4E, PLA2G4F, PLAAT2, PLAAT4, PLAC8, PLBD1, PLCD1, PLD1, PLEKHA4, PLEKHA6, PLEKHA7, PLEKHF2, PLEKHG1, PLEKHG7, PLEKHH1, PLSCR1, PLSCR2, PLSCR4, PMAIP1, PML, PNLIPRP3, PNPT1, PNRC1, POF1B, POLR2J3, POU2F3, POU3F1, PPARG, PPFIBP2, PPL, PPM1K, PPP1R14C, PPP1R15A, PPP1R3B, PPP1R3C, PPP2R2C, PRDM1, PRICKLE4, PRKCE, PRKD2, PROS1, PRR15, PRRG4, PRSS1, PRSS3, PSCA, PSG4, PSMB10, PSMB8, PSMB9, PSME1, PSME2, PTK2B, PTPRH, PTPRR, PWWP3B, RAB10, RAB11A, RAB11FIP1, RAB24, RAB25, RAB27B, RAB38, RAB3D, RAB44, RAB8B, RAB9A, RAB9B, RAET1E, RAET1G, RAET1L, RAG1, RALGPS2, RAP2B, RAPGEFL1, RARG, RASA4, RASAL1, RASD1, RASEF, RASGRP3, RASSF10, RASSF2, RASSF5, RBBP8NL, RBCK1, RBM11, RBM20, RBM43, RBM47, RCAN1, RCOR1, RDH12, RDH13, REC8, RET, RGS17, RGS2, RHCG, RHOB, RHOV, RICTOR, RIGI, RIMS3, RIN2, RIPK1, RIPK3, RNASEL, RND1, RND3, RNF11, RNF114, RNF122, RNF144A, RNF144B, RNF152, RNF19B, RNF213, RNF222, RORA, RORC, ROS1, RPTN, RRAD, RRAGC, RSAD2, RTKN2, RTP4, RUBCN, RYR1, S100A11, S100A12, S100A14, S100A16, S100A4, S100A7, S100A8, S100A9, S100P, SACK1A, SACK1B, SACK1C, SACK1E, SAMD9, SAMD9L, SAMHD1, SAMTOR, SBSN, SCARB2, SCEL, SCIN, SCNN1B, SDR9C7, SECTM1, SELENBP1, SELL, SEMA3D, SERPINA3, SERPINB1, SERPINB10, SERPINB11, SERPINB12, SERPINB13, SERPINB2, SERPINB3, SERPINB4, SERPINB5, SERPINB7, SERPINB9, SERPINE1, SERPINF1, SERPING1, SERTAD1, SERTAD3, SESN3, SFTPD, SGK1, SGPP2, SH3BGRL2, SH3GL3, SH3KBP1, SH3PXD2B, SHF, SHFL, SIDT1, SIK1, SIPA1L2, SIRPB2, SKIDA1, SKIL, SLAMF7, SLC10A6, SLC13A5, SLC15A3, SLC16A4, SLC16A9, SLC1A1, SLC1A2, SLC25A25, SLC25A28, SLC25A45, SLC26A9, SLC27A2, SLC28A3, SLC2A12, SLC34A2, SLC39A2, SLC5A1, SLC5A10, SLC6A13, SLC6A14, SLC6A2, SLCO5A1, SLFN12, SLFN5, SLK, SLPI, SLURP1, SMAD7, SMAD9, SMIM14, SMIM3, SMIM5, SMTNL1, SNN, SNX6, SOCS1, SOCS3, SOCS6, SORCS2, SOWAHB, SOWAHC, SOX21, SOX5, SP100, SP110, SP140L, SP6, SPATS2L, SPINK1, SPINK5, SPINK6, SPINK7, SPINK9, SPOCK3, SPON2, SPRR1A, SPRR1B, SPRR2A, SPRR2D, SPRR2E, SPRR3, SPRR4, SPTSSB, SSBP2, STARD5, STAT1, STAT2, STEAP4, STUM, STX11, STX17, STX19, SULF1, SULT1E1, SULT2B1, SUSD4, SV2C, SYNGR1, SYNPO2, SYT15, SYT7, SYTL5, TACSTD2, TAF13, TAGAP, TAGLN, TAP1, TAP2, TAPBPL, TBX18, TCAF2, TCIM, TCN1, TCN2, TCP11L2, TDRD7, TENT5A, TENT5B, TENT5C, TFAP2C, TGFB3, TGIF1, TGM1, TGM3, TGM5, THAP2, THBD, THEMIS2, THRA, THSD1, TIAM1, TICAM1, TIMP2, TINCR, TINF2, TIPE3, TLCD2, TLDC2, TLE4, TLR1, TLR2, TLR3, TLR5, TMC1, TMC6, TMC8, TMEM125, TMEM132B, TMEM140, TMEM178A, TMEM225B, TMEM229B, TMEM265, TMEM45B, TMEM54, TMEM62, TMEM63C, TMEM79, TMEM86A, TMPRSS11A, TMPRSS11B, TMPRSS11D, TMPRSS11E, TMPRSS11F, TMPRSS13, TMPRSS2, TMPRSS4, TMTC1, TNFAIP2, TNFAIP8, TNFSF10, TNFSF13, TNFSF13B, TNFSF15, TNFSF8, TNNT1, TNNT2, TOLLIP, TP53INP2, TPRG1, TRADD, TRAF3IP3, TRANK1, TREM1, TREX1, TRIB1, TRIM14, TRIM2, TRIM21, TRIM22, TRIM25, TRIM26, TRIM29, TRIM38, TRIM5, TRIM56, TRIM69, TRPS1, TSC22D1, TSLP, TSPAN33, TTC21A, TTC22, TTC38, TTC39A, TTC9, TTLL11, TUBB2A, TUFT1, TXNIP, TYMP, UBA7, UBE2L6, UBQLNL, UGT2B7, ULK1, UNC45B, UNC93B1, UPK1B, USP18, USP2, USP54, VAMP5, VAV3, VGLL3, VILL, VSIG10L, VSNL1, VTCN1, VWA7, VWF, WARS1, WFDC5, WNT10A, XAF1, XKRX, XRN1, YPEL2, YPEL5, ZBP1, ZBTB42, ZBTB43, ZBTB7B, ZBTB7C, ZC3H6, ZCCHC2, ZCCHC24, ZDHHC14, ZFP36, ZFP36L2, ZFPM2, ZFYVE26, ZMYND15, ZNF107, ZNF136, ZNF185, ZNF365, ZNF415, ZNF436, ZNF442, ZNF467, ZNF503, ZNF565, ZNF750, ZNF844, ZNFX1, ZXDB
Column: 42003_2021_2167_MOESM5_ESM.xlsx-upragulated_genes-1405_genes_are_up-regulated_by_IFNa_adjusted_p-value_0_05_log2FoldChange_1_and_normalized_number_5
Caption: To comprehensively identify the genetic elements controlling the extended ACE**2**  Supplementary Data 2

Genes (1166): A2ML1, A4GALT, AADAC, ABAT, ABCA12, ABCB11, ABLIM1, ABLIM2, ABLIM3, ABTB3, ACE2, ACKR2, ACP3, ACSL1, ACTBL2, ADAMTSL3, ADAP2, ADAR, ADGRE2, ADGRL2, ADGRL3, ADH7, ADM, ADRB2, ADSS1, AIM2, AKAP3, AKR1B10, AKR1B15, AKR1C2, AKR1C3, ALDH1A1, ALDH3B2, ALOX12B, ALOX15B, AMOTL2, AMTN, ANK2, ANKFY1, ANKRD22, ANKRD31, ANKRD35, ANXA1, ANXA10, ANXA9, AP5B1, APOBEC3F, APOBEC3G, APOD, APOE, APOL1, APOL2, APOL3, APOL4, APOL6, AQP3, AQP5, ARAP2, ARHGAP21, ARHGAP24, ARHGAP27, ARHGAP28, ARHGAP30, ARHGAP32, ARHGEF10L, ARHGEF37, ARHGEF4, ARID5B, ARL14, ARL4D, ARL5B, ARRDC3, ASPG, ASPRV1, ASS1, ATF3, ATG9B, ATP10A, ATP10B, ATP12A, ATP13A4, ATP13A5, ATP6V0D2, ATP6V1G1, ATXN1, AVPI1, B2M, B3GNT7, B4GALNT3, BAALC, BAG1, BARX2, BATF2, BBC3, BBOX1, BCAS1, BCL6, BHLHE40, BICD2, BICDL2, BLNK, BLOC1S3, BLZF1, BMP2, BMP6, BMX, BNIPL, BPGM, BPIFC, BRINP2, BSPRY, BST2, BTBD16, BTC, BTG1, BTG2, BTN3A1, C1R, C1S, C1orf210, C1orf74, C22orf23, C2CD4A, C2orf66, C3AR1, C4orf33, C5AR2, C5orf46, C6orf132, CAB39L, CADM2, CALB1, CALHM5, CALML5, CAMK1D, CAMK2D, CAMSAP3, CAPN14, CAPN5, CAPNS2, CARD16, CARD6, CASP1, CASP10, CASP4, CASP7, CAST, CBX4, CCDC181, CCDC71L, CCDC85B, CCNA1, CD164L2, CD177, CD24, CD36, CD52, CD55, CD68, CD86, CDC42EP4, CDH16, CDK5R1, CDKL4, CDKL5, CDKN1A, CDKN1C, CDKN2B, CEACAM1, CEACAM5, CEACAM6, CEACAM7, CEBPA, CERS3, CES2, CFLAR, CFTR, CGNL1, CHI3L1, CHL1, CHMP1B, CHMP5, CHP2, CHRNA9, CIART, CIB2, CILP, CIMAP1B, CIMIP2A, CLCA1, CLCA2, CLCA4, CLDN1, CLDN16, CLDN17, CLDN4, CLDN7, CLEC7A, CLGN, CLIC2, CLIP1, CLTRN, CMKLR2, CMPK2, CMTR1, CNFN, CNGA1, CNKSR3, CNP, COBL, COL14A1, COL21A1, COL25A1, COL3A1, COL5A3, COLEC10, COXFA4L2, COXFA4L3, CPA6, CPE, CPEB2, CPEB3, CPEB4, CRABP2, CRACDL, CRCT1, CREBRF, CREG2, CRISP3, CRNN, CRTAM, CRYAB, CRYBG2, CSRNP1, CSTA, CSTB, CT83, CTNNA3, CTNNBIP1, CTSV, CWH43, CXCL10, CXCL11, CXCL13, CXCL14, CXCL17, CXCL9, CXCR2, CYB5R2, CYLD, CYP24A1, CYP2C18, CYP2C19, CYP2C9, CYP2J2, CYP3A5, CYP4B1, CYP4F12, CYP4F3, CYSRT1, DACT1, DAPL1, DAPP1, DBNDD1, DCLK1, DDX60, DDX60L, DEFB1, DENND1B, DENND1C, DENND2C, DEPTOR, DHRS9, DHX58, DIO2, DIP2B, DLG3, DLX2, DLX3, DLX5, DMKN, DNAJB1, DNAJB5, DNASE1L3, DPP4, DSC1, DSC2, DSC3, DSG1, DSG3, DSG4, DSP, DTHD1, DTX3L, DUOX2, DUOXA1, DUOXA2, DUSP1, DUSP10, DUSP16, DUSP5, DUSP8, DYNLT3, EDN1, EDN2, EFNA3, EFS, EGF, EGLN3, EGR1, EGR2, EGR3, EIF2AK2, ELF1, ELF3, ELF5, ENDOD1, ENDOU, ENKUR, EPAS1, EPB41L4B, EPGN, EPHA3, EPHA4, EPHB3, EPHB6, EPHX3, EPS8L1, EPSTI1, ERBB3, ERG, ERP27, ERRFI1, ERV3-1, ETS2, ETV3, ETV7, EVPL, F13A1, F5, FA2H, FABP5, FAM25A, FAM3D, FAM43A, FAM81B, FAP, FBLN2, FBXO32, FBXO39, FBXO6, FER1L6, FETUB, FGD2, FGD3, FGF1, FGF11, FGF12, FGF13, FGFR3, FHDC1, FLG, FLG2, FNDC11, FOS, FOSB, FOSL2, FOXN1, FOXN2, FOXO1, FOXO4, FOXQ1, FREM1, FRMD3, FRMD6, FRMPD4, FRY, FSIP2, FUT2, FUT3, FUT6, FXYD3, FYB1, FYTTD1, GAA, GAB2, GABARAPL1, GADD45A, GADD45B, GALNTL6, GAREM1, GAS1, GAS7, GBP1, GBP2, GBP3, GBP4, GBP5, GBP6, GCNT3, GCNT4, GDPD3, GGT6, GIMAP2, GIPR, GJA1, GJB6, GLTP, GMPR, GNA15, GOLGA7B, GPC3, GPC6, GPNMB, GPR157, GPR15LG, GPR78, GPR83, GRB7, GRHL1, GRHL3, GRID1, GRIK2, GSDMA, GSDMC, GSN, GSTA1, GSTA4, GTF2IRD1, GTF2IRD2, GTPBP1, GTPBP2, GUCA1B, GUCY1A1, GUCY1B1, H3-3B, HCAR2, HCAR3, HDX, HELZ2, HERC5, HERC6, HES1, HES2, HES4, HES5, HFM1, HLA-B, HLA-C, HLA-DRA, HLA-E, HLA-F, HLF, HOMER2, HOPX, HPGD, HR, HS6ST3, HSD11B2, HSD3B7, HSH2D, HSPB1, HSPB8, HUS1B, HYAL1, ID1, ID2, ID3, ID4, IDH2, IDO1, IER2, IER5, IER5L, IFFO2, IFI16, IFI27, IFI35, IFI44, IFI44L, IFI6, IFIH1, IFIT1, IFIT1B, IFIT2, IFIT3, IFIT5, IFITM1, IFITM10, IFITM2, IFITM3, IGFBP3, IGFBP5, IGFL2, IGSF11, IGSF8, IKZF2, IL15, IL15RA, IL16, IL1R1, IL1RN, IL20, IL20RB, IL22RA1, IL23R, IL36G, IL36RN, IL38, ILDR1, IQANK1, IRAG1, IRF1, IRF2, IRF5, IRF6, IRF7, IRF9, IRX3, ISG15, ISG20, ITGB7, IVL, JAK2, JARID2, JUN, JUNB, JUND, JUP, KALRN, KANK4, KBTBD8, KCND3, KCNE1, KCP, KCTD11, KDM7A, KIAA0513, KIF26B, KLF10, KLF11, KLF13, KLF2, KLF3, KLF4, KLF5, KLF6, KLF9, KLHL31, KLK10, KLK11, KLK12, KLK13, KLK6, KLK7, KLK8, KLRG2, KPNA7, KPRP, KRT1, KRT10, KRT13, KRT14, KRT16, KRT17, KRT2, KRT23, KRT24, KRT34, KRT4, KRT6A, KRT6B, KRT6C, KRT75, KRT78, KRT9, KRTDAP, KSR1, L3MBTL4, LAMP3, LAP3, LBH, LCE3E, LCN2, LDHC, LGALS3, LGALS3BP, LGALS7B, LGALS9, LGALSL, LGI3, LIMCH1, LIPH, LIPK, LIPN, LMO2, LMO7, LMOD2, LNX1, LPAR6, LRAT, LRATD1, LRATD2, LRP2, LRRC4, LSAMP, LURAP1L, LVRN, LY6D, LY6E, LY6G6C, LYNX1, LYPD3, LYPD5, LYPD6B, MAB21L3, MAB21L4, MAF, MAFB, MAFF, MAL, MAL2, MALL, MAML3, MAOB, MAP2, MAP3K8, MAPK4, MAPK6, MAPK8IP2, MAST4, MASTL, METRNL, MGAM2, MINDY1, MLIP, MMP1, MMP10, MMP13, MMP28, MMP3, MMP7, MN1, MNT, MOB3C, MPP7, MSMB, MTSS1, MUC15, MUC16, MUC20, MUC21, MUCL1, MX1, MX2, MXD1, MXD3, MXI1, MYB, MYC, MYCBP2, MYCL, MYD88, MYH14, MYO5B, MYOM3, MYRFL, MYZAP, N4BP1, NAPA, NCALD, NCAPH2, NCCRP1, NCF2, NCOA7, NDRG1, NDRG2, NEBL, NECTIN4, NEK5, NEURL1B, NFASC, NFIL3, NFKBIA, NGEF, NID1, NIPAL4, NKD1, NLRC5, NLRP10, NMI, NOCT, NOD2, NOTCH3, NPAS2, NPAS3, NPNT, NPR3, NR1D1, NR4A1, NR4A2, NR4A3, NRARP, NRBF2, NRIP1, NT5C2, NUPR1, NWD2, OAS1, OAS2, OAS3, OASL, OCLN, OGFR, OLFML2A, OPTN, OR52B6, OR52N4, OVGP1, OVOL1, PABIR3, PADI1, PADI2, PAIP2B, PALMD, PAPPA, PAPPA2, PAQR5, PARD3B, PARP10, PARP12, PARP14, PARP9, PATL2, PCDH1, PCDH17, PCDHB10, PCDHB11, PCDHB13, PCDHB14, PCDHB15, PCDHB16, PCDHB2, PCDHB4, PCDHB5, PCDHB6, PCDHB7, PCDHB8, PCDHGA10, PCDHGA3, PCDHGA4, PCDHGA7, PCDHGB1, PCDHGB3, PCDHGC5, PCP4L1, PDCD4, PDE7B, PDE9A, PDZD2, PELI1, PERP, PGCKA1, PGGHG, PGLYRP3, PGLYRP4, PHF11, PHLDB3, PI3, PIGA, PIK3AP1, PIM1, PIM3, PIP5K1B, PITPNM3, PITX1, PKIB, PKP1, PLA2G3, PLA2G4D, PLA2G4E, PLA2G4F, PLAAT2, PLAC8, PLBD1, PLCD1, PLD1, PLEKHA4, PLEKHA6, PLEKHA7, PLEKHF2, PLEKHG1, PLEKHM1, PLSCR1, PLSCR2, PMAIP1, PML, PNLIPRP3, PNPT1, PNRC1, POF1B, POLR2J3, POU2F3, POU3F1, PPARG, PPARGC1A, PPBP, PPFIBP2, PPL, PPM1K, PPM1L, PPP1R14C, PPP1R15A, PPP1R3B, PPP1R3C, PPP2R2C, PRDM1, PRICKLE4, PRKCE, PRKN, PROS1, PRR5L, PRSS1, PRSS3, PSCA, PSG4, PSG5, PSG7, PSMB8, PSMB9, PTGFR, PTK2B, PTPRR, PWWP3B, RAB10, RAB11FIP1, RAB25, RAB27B, RAB38, RAB3D, RAB44, RAB9A, RAET1E, RAET1G, RAET1L, RAG1, RALGPS2, RAP2B, RAPGEFL1, RARG, RASA4, RASAL1, RASD1, RASEF, RASGEF1B, RASGRP3, RASSF10, RASSF2, RASSF5, RBBP8NL, RBCK1, RBM11, RBM20, RBM43, RBM46, RBM47, RCAN1, RCOR1, RDH12, REC8, RET, RGS17, RGS2, RHBG, RHCG, RHOB, RHOV, RICTOR, RIGI, RIMS3, RIPK1, RNASEL, RND1, RND3, RNF11, RNF114, RNF122, RNF144A, RNF144B, RNF152, RNF19B, RNF213, RNF222, RORA, ROS1, RPTN, RRAD, RRAGC, RRAGD, RRH, RSAD2, RTN4RL1, RTP4, RUBCN, S100A12, S100A14, S100A4, S100A7, S100A8, S100A9, S100P, SACK1A, SACK1B, SACK1C, SACK1E, SAMD9, SAMD9L, SAMHD1, SBSN, SCART1, SCEL, SCNN1B, SDCBP2, SDR9C7, SECTM1, SELENBP1, SEMA3D, SEMA5B, SERPINA3, SERPINB1, SERPINB11, SERPINB12, SERPINB13, SERPINB2, SERPINB3, SERPINB4, SERPINB5, SERPINB7, SERPINB9, SERPINE1, SERTAD1, SERTAD3, SESN3, SFTPD, SGK1, SGPP2, SH3BGR, SH3BGRL2, SH3PXD2B, SHF, SHFL, SIDT1, SIK1, SIPA1L2, SLC10A6, SLC13A5, SLC15A3, SLC16A9, SLC1A1, SLC1A2, SLC22A23, SLC25A25, SLC25A28, SLC26A9, SLC27A2, SLC28A3, SLC2A12, SLC34A2, SLC35F4, SLC39A2, SLC5A1, SLC5A10, SLC6A13, SLC6A14, SLFN5, SLK, SLPI, SLURP1, SMAD6, SMAD7, SMAD9, SMIM14, SMIM5, SMTNL1, SNX31, SOCS1, SOCS3, SOCS6, SORCS2, SOWAHB, SOWAHC, SOX21, SP100, SP110, SP140L, SP6, SPINK1, SPINK5, SPINK6, SPINK7, SPINK9, SPOCK3, SPON2, SPRR1A, SPRR1B, SPRR2A, SPRR2D, SPRR2E, SPRR3, SPRR4, SPTSSB, SSBP2, STARD5, STAT1, STAT2, STEAP4, STRA6, STUM, STX11, STX19, SULF1, SULT1E1, SULT2B1, SUSD4, SYNPO2, SYT15, SYT7, SYTL5, TACSTD2, TAGLN, TAP1, TCAF2, TCEA3, TCIM, TCN1, TDRD7, TENT5A, TENT5B, TENT5C, TEX55, TFAP2C, TGFB3, TGIF1, TGM1, TGM3, TGM5, THBD, THEMIS2, THRA, THSD1, TIAM1, TICAM1, TIMP2, TINCR, TINF2, TIPE3, TLCD2, TLDC2, TLE4, TLR3, TLR5, TMC1, TMC8, TMEM132B, TMEM140, TMEM184A, TMEM265, TMEM45B, TMEM63C, TMEM71, TMEM79, TMEM86A, TMEM95, TMPRSS11A, TMPRSS11B, TMPRSS11D, TMPRSS11E, TMPRSS11F, TMPRSS13, TMPRSS2, TMPRSS4, TMTC1, TNFAIP2, TNFAIP8, TNFSF10, TNFSF8, TNNT1, TNNT2, TP53INP2, TPRG1, TRAF3IP3, TRANK1, TREM1, TREX1, TRIB1, TRIM14, TRIM2, TRIM21, TRIM22, TRIM25, TRIM29, TRIM38, TRIM5, TRIM56, TRIM69, TRPS1, TRPV3, TSC22D1, TSC22D3, TSLP, TSPAN8, TTC22, TTC39A, TTC9, TTLL11, TUBB2A, TUBB2B, TYMP, UBA7, UBE2L6, UBQLNL, UGT2B7, UNC45B, UNC5B, UNC93B1, UPK1A, UPK1B, USP18, USP2, USP54, VAV3, VILL, VSIG10L, VSNL1, VTCN1, VWF, WDR49, WNT10A, WNT5B, XAF1, XKRX, XRN1, YPEL2, YPEL5, ZBP1, ZBTB22, ZBTB42, ZBTB43, ZBTB7B, ZBTB7C, ZC3H6, ZC3HAV1, ZCCHC2, ZCCHC24, ZFP36, ZFPM2, ZFYVE26, ZNF107, ZNF185, ZNF365, ZNF467, ZNF750, ZNF784, ZNF844, ZNFX1, ZSCAN4
Column: 42003_2021_2167_MOESM8_ESM.xlsx-upregulated_genes-1285_genes_are_up-regulated_by_IFNl3_adjusted_p-value_0_05_log2FoldChange_1_and_normalized_number_5
Caption: by cytokines in SAECs. IFNα treatment resulted in a more than 2-fold activation of 140**5**  Supplementary Data 5

Genes (573): ABCD1, ABCD2, ACE2, ACKR4, ACSL5, ACSS1, ADAM28, ADAMTS14, ADAMTSL3, ADAR, ADCY4, ADPRS, AGBL2, AIM2, AKAP7, ANGPT1, ANGPTL6, ANKFY1, ANKIB1, ANKRD45, ANO5, ANXA10, APOBEC3D, APOBEC3F, APOBEC3G, APOL1, APOL2, APOL3, APOL4, APOL6, ARHGAP20, ARID5A, ARL14, ARRDC3, ART3, ASCL2, ASPRV1, ATF3, ATP10A, AZI2, AZIN2, B2M, B3GNT7, BAG1, BATF2, BBC3, BCL2A1, BCL2L13, BCL2L14, BLZF1, BMX, BRCA2, BST2, BTC, BTN3A1, BTN3A2, BTN3A3, C17orf67, C1R, C1S, C2orf66, C3, C3AR1, C4orf33, C6orf62, C9, CACNG8, CADM1, CADPS2, CALHM5, CALHM6, CAPN3, CARD16, CASP1, CASP10, CASP4, CASP7, CAVIN2, CBR3, CBX4, CCDC181, CCDC200, CCDC24, CCL20, CCL22, CCNA1, CCND3, CD274, CD68, CDKL5, CDSN, CEACAM1, CETP, CFB, CFH, CFI, CFLAR, CFTR, CHGA, CHL1, CHODL, CHRNA1, CHRNA2, CHRNB2, CHSY3, CIB2, CIMAP1B, CKAP2, CLDN14, CLDN23, CLEC2B, CLEC7A, CLIC5, CLTRN, CMPK2, CMTR1, CNP, COL8A1, COXFA4L3, CPEB3, CSF1, CSF3, CSRNP1, CTNNA3, CTRL, CTSO, CTSS, CX3CL1, CXCL10, CXCL11, CXCL13, CXCL16, CXCL17, CXCL8, CXCL9, CYP2J2, DAPP1, DBF4B, DDIT4, DEFB1, DGKG, DHX58, DKK2, DNAJA1, DNER, DNPEP, DTX3L, DUOX2, DUOXA2, DUSP2, EDARADD, EGR1, EHD4, EID3, EIF2AK2, EPHA7, EPHX4, ERAP1, ERAP2, ERG, ETS2, ETV7, FAM81B, FAP, FBXO32, FBXO39, FBXO6, FGD2, FHL3, FLT3LG, FMR1, FNDC11, FOSB, FOXN2, FSIP1, FYB1, GAB3, GALM, GARIN1A, GBP1, GBP2, GBP3, GBP4, GBP5, GCA, GCH1, GDPGP1, GIMAP2, GJA4, GJD3, GMPR, GNAT1, GNB4, GP6, GPR143, GPT2, GRIP2, GSAP, GSDMD, GTPBP1, GTPBP2, H2AC12, H2BC11, H2BC17, H2BC18, H2BC21, H2BC26, H2BC3, HAPLN3, HCAR2, HCAR3, HDAC9, HDX, HELB, HEPH, HERC5, HERC6, HES4, HEXD, HFE, HIRA, HLA-A, HLA-B, HLA-C, HLA-DPA1, HLA-E, HLA-F, HLA-G, HNF4G, HS3ST1, HSD11B1, HSD3B7, HSH2D, HSPA1A, IDO1, IFI16, IFI27, IFI30, IFI35, IFI44L, IFI6, IFIT1, IFIT1B, IFIT2, IFIT3, IFIT5, IFITM1, IFITM2, IFITM3, IFNA1, IGSF10, IL12A, IL15, IL15RA, IL16, IL1R2, IL1RN, IL22RA1, IL23A, IL32, IL6, IL7, IRAK3, IRF1, IRF2, IRF7, ISG15, ISG20, ITIH4, JADE2, JAK2, JDP2, KBTBD8, KCND1, KCNS1, KCNS3, KCNT2, KIAA0040, KLKB1, KRT75, L2HGDH, L3MBTL4, LAMA1, LAMP3, LAP3, LGALS3BP, LGALS9, LGMN, LIF, LIX1, LMO2, LOC728743, LRCH2, LRP2, LY6E, LYN, LYSMD2, MAN1A1, MAP2, MAPK8IP2, MASTL, MCUB, MDGA1, MDK, MEF2C, MIA2, MILR1, MLKL, MMP13, MOV10, MPP2, MT2A, MUC1, MUC15, MUC4, MUSTN1, MYCBP2, MYD88, N4BP1, NAPA, NBN, NCAPH2, NCOA7, NFASC, NFE2L3, NKD1, NKX3-1, NLRC5, NME8, NMI, NOD2, NR1D1, NR4A1, NR4A2, NRK, NT5C3A, NT5E, NUB1, NUDCD1, NUPR1, OAS1, OAS3, OASL, ODAD4, OGFR, OPTN, OR52N4, OTOGL, OVOL1, PABIR3, PARP10, PARP12, PARP3, PARP4, PARP8, PARP9, PATL1, PATL2, PCDH17, PCDH18, PCGF5, PDCD1LG2, PDE4A, PDGFRL, PDZD2, PDZK1IP1, PGAP1, PGGHG, PGR, PHACTR4, PHF11, PI4K2B, PKIB, PLAAT2, PLAAT4, PLAC8, PLAUR, PLCH1, PLEKHA4, PLEKHA7, PLEKHF1, PLEKHG7, PLEKHH1, PLSCR1, PLSCR2, PLSCR4, PMAIP1, PML, PNPT1, POMGNT2, POU3F1, PPM1J, PPM1K, PRICKLE4, PRKCE, PRKD2, PRR15, PRRT2, PSMB10, PSMB8, PSMB9, PSME1, PSME2, PTK2B, PTN, PTPRR, PYGM, RAB19, RAB20, RABGAP1L, RASGRP3, RBCK1, RBM11, RBM43, RBMS2, REC8, RET, RIGI, RIMS2, RIPK2, RNASE1, RNF114, RNF122, RNF133, RNF144A, RNF148, RNF152, RNF175, RNF19B, RNF213, RTKN2, RTP4, RUBCN, RUMY2, RXFP4, SAA1, SAA2, SAMHD1, SAT1, SCIN, SCLT1, SCN2A, SECTM1, SELL, SEMA3D, SEMA7A, SEPTIN4, SERPINB9, SERPING1, SH3KBP1, SHFL, SHISA5, SIDT1, SIRPB2, SKIDA1, SLC13A5, SLC15A3, SLC16A12, SLC16A4, SLC1A1, SLC1A3, SLC25A28, SLC25A30, SLC2A12, SLC6A13, SLC6A9, SLC8A1, SLC9C2, SLCO5A1, SLFN12, SLFN5, SMCHD1, SMIM14, SMTNL1, SOBP, SOCS1, SOCS3, SOX5, SP110, SP140L, SPATA13, SPATS2L, SPMIP4, SPTBN5, ST8SIA4, STAC, STARD4, STARD5, STAT1, STC2, STIMATE, STUM, SYNE1, SYNPO2, SYT15, TAGAP, TAP1, TAP2, TAPBPL, TDRD7, TEK, TENT5A, TENT5C, TEX9, TGIF2, THEMIS2, THRA, THSD1, TICAM1, TLDC2, TLR2, TLR3, TLR4, TMEM106A, TMEM140, TMEM171, TMEM229B, TMEM62, TNFRSF14, TNFSF10, TNFSF13, TNFSF13B, TNFSF15, TRADD, TREM1, TREX1, TRIB1, TRIM14, TRIM21, TRIM22, TRIM25, TRIM26, TRIM34, TRIM38, TRIM5, TRIM56, TRIM69, TSLP, TSPAN33, TTC38, TTLL11, TXNIP, TYMP, UBA7, UBE2L6, UBQLNL, UGT2B7, UGT8, UNC45B, UNC93B1, USP18, USP28, VEGFC, VSIG10L, WARS1, XAF1, XDH, XRN1, ZBP1, ZBTB42, ZC3H12C, ZC3HAV1, ZCCHC2, ZFPM2, ZFYVE26, ZMYND15, ZNF107, ZNF385B, ZNF385D, ZNF467, ZNF618, ZNFX1, ZPLD1
Column: 42003_2021_2167_MOESM6_ESM.xlsx-upregulated_genes-647_genes_are_up-regulated_by_IFNb_adjusted_p-value_0_05_log2FoldChange_1_and_normalized_number_5
Caption: coinciding with activate chromatin marks. The DHS site in intron 9 overlaps with strong H**3**  Supplementary Data 3

Genes (54): ACE2, AQP3, BCL6, CIDEA, CISH, FABP5, GHR, IFNAR1, IFNAR2, IFNGR1, IFNGR2, IL10RA, IL10RB, IL11RA, IL12RB2, IL13RA1, IL13RA2, IL15RA, IL17RA, IL17RB, IL17RC, IL17RD, IL17RE, IL18R1, IL1R1, IL1R2, IL20RA, IL20RB, IL22RA1, IL23R, IL27RA, IL2RB, IL2RG, IL31RA, IL36RN, IL4R, IL6R, IL7R, JAK1, JAK2, JAK3, LCN2, SLC25A1, SOCS2, SOCS3, STAT1, STAT2, STAT3, STAT4, STAT5A, STAT5B, STAT6, TMPRSS2, TYK2
Column: 42003_2021_2167_MOESM4_ESM.xlsx-Sheet1-Cells; 42003_2021_2167_MOESM4_ESM.xlsx-Sheet1-Cells_1
Caption: receptors and key mechanistic components of the executing JAK/STAT signal transduction pathway (Supplementary Data **1**)  Supplementary Data 1

Paper: PMC8172581 (part 2 of 3)
